Source: Rummagene, which extracts columns of genes from supplementary tables. Genes are given as human symbols even where the study used another organism, and not in the table's order.

Genes (20): ANK2 BACH2 BHLHE41 BNC2 CCND2 CREBRF DLC1 FOXP2 IGF1 NOVA1 PRICKLE2 QKI RACGAP1 RUNX1T1 TCF4 TNS1 TSHZ3 ZCCHC24 ZEB2 ZFHX4
Column: cells-09-01610.nxml--Unnamed_2
Caption: number of total targets present in tumors, followed by miR-590-3p, miR-93-5p, miR-671-5p, and miR-939-5p (**Table 1**)  Top degree miRNAs and genes in the networkNameRUNX1T1BNC2TNS1DLC1FOXP2IGF1ZEB2ANK2BACH2TCF4ZCCHC24ZFHX4NOVA1TSHZ3BHLHE41CCND2CREBRFPRICKLE2QKIRACGAP1

Paper: PMC7407970
